Paper: PMC10931767
Gene lists read by software from the paper's tables and supplementary files (Rummagene). Names were converted to human gene symbols, whatever the organism studied; row order is not kept.

Column: ijms-25-02991.nxml-Table_2-Human_Gene
Genes (6): PCDH19, ADGRG1, UBE3A, KCNQ2, SCN1A, GABRA1
